Gene lists read by software from the paper's tables and supplementary files (Rummagene). Names were converted to human gene symbols, whatever the organism studied; row order is not kept.

Genes (20): CAMK2B, CFLAR, CHMP5, EIF2AK2, FTL, GLUL, HSP90AA1, HSP90AB1, IFNGR1, IL33, JAK1, PLA2G4C, PPIA, PYGB, STAT3, STAT4, TNFRSF1A, TNFSF10, TRAF5, VDAC3
Column: 41598_2024_Article_83455.nxml-Table_2-Gene

Genes (5): BID, CAMK2B, CHMP5, GLUL, HSP90AB1
Column: 41598_2024_83455_MOESM1_ESM.csv--gene

Paper: PMC11696111
